Paper: PMC11301741
Source: Rummagene, which extracts columns of genes from supplementary tables. Genes are given as human symbols even where the study used another organism, and not in the table's order.

Column: sj-xlsx-2-iji-10.1177_03946320241265945.xlsx-ferroptosis-ferroptosis_signature_genes
Genes (240): ABCC1 ACO1 ACSF2 ACSL3 ACSL4 ACVR1B AGPAT3 AIFM2 AKR1C1 AKR1C2 AKR1C3 ALB ALOX12 ALOX12B ALOX15 ALOX15B ALOX5 ALOXE3 ANGPTL7 ANO6 ARRDC3 ASNS ATF3 ATF4 ATG13 ATG16L1 ATG3 ATG4D ATG5 ATG7 ATM ATP5MC3 ATP6V1G2 AURKA BACH1 BAP1 BECN1 BID BMAL1 BNIP3 BRD4 CA9 CAPG CARS1 CAV1 CBS CD44 CDKN1A CDKN2A CDO1 CEBPG CHAC1 CHMP5 CHMP6 CISD1 CISD2 CS CXCL2 CYBB DDIT3 DDIT4 DNAJB6 DPP4 DRD4 DRD5 DUOX1 DUOX2 DUSP1 EGFR EGLN2 EIF2AK4 EIF2S1 ELAVL1 EMC2 ENPP2 EPAS1 FADS2 FANCD2 FBXW7 FH FLT3 FTH1 FTL FTMT G6PD GABARAPL1 GABARAPL2 GABPB1 GCH1 GCLC GDF15 GLS2 GOT1 GPT2 GPX2 GPX4 HAMP HAVCR1 HBA1 HELLS HERPUD1 HIC1 HIF1A HILPDA HMGB1 HMOX1 HNF4A HRAS HSD17B11 HSF1 HSPA5 HSPB1 IDH1 IFNG IL33 IL6 IREB2 ISCU JDP2 JUN KEAP1 KLHL24 KRAS LAMP2 LONP1 LPCAT3 LPIN1 LURAP1L MAFG MAP1LC3A MAP3K5 MAPK1 MAPK14 MAPK3 MAPK8 MAPK9 MIOX MT1G MT3 MTDH MTOR MUC1 MYB NCF2 NCOA4 NF2 NFE2L2 NFS1 NGB NNMT NOS2 NOX1 NOX3 NOX4 NOX5 NQO1 NRAS OTUB1 OXSR1 PANX1 PCK2 PEBP1 PGD PHKG2 PIK3CA PLIN2 PLIN4 PML PRDX1 PRDX6 PRKAA1 PRKAA2 PROM2 PSAT1 PTGS2 RB1 RELA RGS4 RIPK1 RPL8 RRM2 SAT1 SCD SCP2 SELENOS SESN2 SETD1B SIRT1 SLC1A4 SLC1A5 SLC2A1 SLC2A12 SLC2A14 SLC2A3 SLC2A6 SLC2A8 SLC38A1 SLC3A2 SLC40A1 SLC7A11 SLC7A5 SNX4 SOCS1 SP1 SQSTM1 SRC SRXN1 STAT3 STEAP3 STMN1 TF TFAP2C TFR2 TFRC TGFBR1 TLR4 TMBIM4 TNFAIP3 TP53 TP63 TRIB3 TSC22D3 TUBE1 TXNIP TXNRD1 UBC ULK1 ULK2 VDAC2 VEGFA VLDLR WIPI1 WIPI2 XBP1 YWHAE YY1AP1 ZEB1 ZFP36 ZFP69B ZNF419

Column: sj-xlsx-3-iji-10.1177_03946320241265945.xlsx-WGCNA-malson_color_module-WGCNA_gene
Genes (335): ABCA10 ABCA6 ABCA8 ABCA9 ABCC5 ABHD12B ACADSB ACOX1 ADCY2 ADD3 ADH1B AGO1 AGO4 AKAP1 ALDH3A2 ALDH6A1 AMOT AMY2B ANKH ANKRD33B APOBEC2 APOD AR ARHGEF26 ARHGEF9 ARID1B ATP6V1B1 ATXN7L3B BBS2 BCAS3 BCL11A BCL6 BLCAP BOC BTC BZW2 C15orf62 C1orf21 C2orf68 C9orf152 CACHD1 CACNA2D2 CACNB1 CACNB4 CALCOCO1 CALML4 CARF CBFA2T2 CCDC146 CCDC80 CCND1 CD207 CDHR1 CDKAL1 CDON CEP68 CFAP44 CFD CGNL1 CHAD CHD6 CHP2 CHRDL1 CHRM1 CIAO1 CILK1 CILP CIRBP CLDN10 COG1 CTDSPL CUL9 CYB5R3 CYP4A11 CYP4F12 DAPK2 DCAF16 DCAF8 DCST2 DCT DDB2 DEGS1 DET1 DLG2 EEF1A1 EEF1G EEF2K EGFR EIF3L EIF4B EMP2 ERAP1 ERCC5 ESRRG ETV3 FAF1 FAM117B FAM13A FAN1 FANCC FAXDC2 FBXO21 FBXW2 FCGBP FGFR2 FOXN3 FPGT-TNNI3K FTO GABRP GALT GAN GATA3 GATM GGA2 GLI3 GP1BA GPD1L GPHN GPR12 GPT GSN GSTA3 GSTM2 GTF2I H2AC20 H6PD HLF HMGCS2 HNRNPUL1 HSD11B2 HSD17B4 IL11RA ITFG2 KANTR KAT7 KATNAL2 KDM3B KRT10 KRT8 LAMB4 LDB1 LETMD1 LFNG LONP2 LONRF1 LONRF2 LRFN5 LRIG2 LRIG3 LRP4 LRRC2 LTBP4 LUC7L2 MACROD2 MAP2K5 MAP3K1 MAP3K14 MAPT MCC METTL17 MKRN1 MLLT6 MOV10 MTERF4 MTMR4 MTR MYCBP2 MYH14 NAALADL2 NAP1L2 NBR1 NEO1 NFATC3 NFIA NFIB NFIX NHLH1 NHLRC3 NHSL3 NISCH NPY1R NR3C2 NSUN7 NTRK2 NUAK1 NUCKS1 NVL ORAI1 OSBP P2RX7 PAN2 PARD3B PARP6 PBX1 PCBP2 PCCA PCLO PCMTD2 PDCD4 PDZD2 PEBP1 PHKA2 PHYHIP PI16 PIK3C2G PIK3IP1 PIK3R1 PKHD1 PLCG2 PLLP PNPLA7 PNRC1 POGK PPP1R3E PRKG2 PROS1 PRPF6 PRR4 PTMA PTPRS QRICH1 R3HDM2 RABL2A RBBP4 RBL2 RBM20 RBM4B RCOR3 RGMB RIC3 ROR1 RPL10A RPL12 RPL18A RPL22 RPL3 RPL30 RPL37A RPL4 RPL41 RPL5 RPL7A RPL8 RPLP1 RPLP2 RPS11 RPS25 RPS4X RPS6 RPS8 RRAGB S100A1 SCAF8 SERTAD4 SETDB1 SETMAR SHPRH SLC11A2 SLC12A2 SLC14A1 SLC16A14 SLC25A12 SLC25A29 SLC52A1 SMAD4 SMARCA2 SMARCD2 SNX1 SP1 SPATA6 SRGAP3 ST7L STAC2 STRC SULT1E1 SYDE2 SYN2 TAMM41 TANC1 TARBP1 TATDN2 TBC1D4 TBC1D8 TCEA3 TFCP2L1 TFDP2 TG TGFBR3 TMEM116 TMEM220 TMEM237 TMEM43 TMEM8B TNFRSF19 TNNT3 TNRC6B TOMM20 TRIM35 TRMT10B TRPM1 TRRAP TSC22D3 TSNARE1 TTC19 TTC21B TUBGCP3 TXNIP VPS39 WDR70 WDR72 WLS WRN XPC ZBTB16 ZBTB25 ZBTB37 ZBTB44 ZC2HC1A ZC3H6 ZFP3 ZFP62 ZG16B ZNF256 ZNF273 ZNF276 ZNF318 ZNF395 ZNF418 ZNF507 ZNF551 ZNF564 ZNF619 ZNF652 ZNF704 ZNF875

Column: sj-xlsx-3-iji-10.1177_03946320241265945.xlsx-overlapping-overlapping_gene
Genes (66): ABCA6 ABCA8 ABCA9 ABHD12B ADH1B AMY2B ANKRD33B APOD ATP6V1B1 BNIP3 BOC BTC C9orf152 CCDC80 CDKN1A CDON CFD CGNL1 CHAC1 CHRDL1 CILP CLDN10 DCT DPP4 EEF2K FAXDC2 FCGBP GABRP GSN H2AC20 H6PD HMGCS2 HMOX1 IL11RA KRT8 MLLT6 MYH14 NFIB NFIX NR3C2 NUAK1 PDZD2 PHYHIP PI16 PIK3IP1 PIK3R1 PLIN4 PLLP PNPLA7 PRR4 PTGS2 PTPRS RRM2 S100A1 SCD SESN2 SLC12A2 SLC7A11 STAC2 TCEA3 TFCP2L1 TGFBR3 TXNIP ZBTB16 ZG16B ZNF395

Column: sj-xlsx-3-iji-10.1177_03946320241265945.xlsx-LASSO-LASSO
Genes (7): APOD CGNL1 DPP4 PIK3R1 SCD SLC7A11 ZNF395

Column: sj-xlsx-3-iji-10.1177_03946320241265945.xlsx-SVM-RFE-SVM-RFE
Genes (27): ABCA6 ABCA9 BNIP3 BOC BTC C9orf152 CDKN1A CFD CGNL1 CHAC1 CILP CLDN10 GABRP H2AC20 H6PD HMOX1 KRT8 NUAK1 PHYHIP PI16 PIK3IP1 PIK3R1 RRM2 SLC7A11 STAC2 TXNIP ZNF395
